Gene lists read by software from the paper's tables and supplementary files (Rummagene). Names were converted to human gene symbols, whatever the organism studied; row order is not kept.

Genes (5): FRZB, SFRP1, SFRP2, SFRP4, SFRP5
Column: 10456_2025_Article_10024.nxml-Table_1-SFRPs; 10456_2025_Article_10024.nxml-Table_2-Gene

Paper: PMC12717146
